Paper: PMC8692330 (part 2 of 2)
Gene lists read by software from the paper's tables and supplementary files (Rummagene). Names were converted to human gene symbols, whatever the organism studied; row order is not kept.

Column: 41467_2021_26901_MOESM16_ESM.xlsx-S13-Unnamed_16; 41467_2021_26901_MOESM16_ESM.xlsx-S13-Unnamed_17
Caption: and H3K4me3 in V16D/H19 cells as compared to V16D/CTL cells (Fig. 7A, Supplementary Data **13**)  Supplementary Data 13
Genes (1230): A4GALT, AASS, ABCC8, ABLIM2, ABR, ACSL4, ACVR1C, ADAM19, ADAMTS14, ADAMTS17, ADAMTS2, ADAMTS5, ADAMTS6, ADAMTS8, ADAMTSL1, ADAMTSL3, ADAP1, ADCY2, ADCY5, ADGRA1, ADGRA2, ADGRB1, ADGRB2, ADGRG2, ADGRL2, ADGRL3, ADORA1, ADRA1B, ADRA2A, AFAP1L2, AGAP1, AHR, AHRR, AKAP12, AKT3, ALG10, ALK, ALKAL1, ALOX5, ALOXE3, ALX1, AMER3, AMPH, ANK1, ANKRD33B, ANKRD34B, ANO1, ANO4, ANO5, ANOS1, ANP32A, ANP32E, ANTXR1, APLF, ARAP2, ARC, AREG, ARHGAP22, ARHGAP23, ARHGAP24, ARHGAP40, ARHGAP6, ARHGEF1, ARHGEF3, ARHGEF4, ARID3B, ARID3C, ARID5A, ARMH4, ARPP21, ASB8, ASCL1, ASCL2, ASRGL1, ASTN2, ASXL3, ATOH8, ATP11C, ATP1A3, ATP1B2, ATP6V1C2, ATRNL1, AUTS2, AZIN2, B3GAT1, B3GAT2, B3GNT5, B4GALNT3, BACH2, BAHD1, BAIAP3, BARX2, BATF3, BCKDHA, BCL11A, BCL11B, BEGAIN, BEND3, BHLHE22, BHLHE41, BMAL1, BMAL2, BMERB1, BMP2, BMP4, BMP6, BMP7, BMPER, BNC2, BNIP3, BRD1, BRINP1, BRSK2, BSX, BTN1A1, C11orf58, C11orf96, C12orf42, C1QL1, C1QTNF4, C20orf202, C2CD4C, C3orf70, C6orf58, C7orf57, CA8, CABP1, CACHD1, CACNA1B, CACNA1C, CACNA1E, CACNA1H, CACNA1I, CACNA2D1, CACNA2D2, CACNA2D3, CACNB4, CACNG8, CADM1, CADPS, CADPS2, CALB2, CALY, CAMK1D, CAMK2N1, CAMK2N2, CAMK4, CAMKV, CAMTA1, CAPSL, CARMIL2, CASKIN1, CASZ1, CATSPERG, CAV2, CBLN2, CCDC39, CCDC82, CCKBR, CCN2, CCNO, CCSER1, CD1D, CD55, CD58, CDC37, CDH11, CDH12, CDH22, CDH23, CDK5R2, CDKN1C, CDKN2A, CELF2, CELF4, CEMIP, CERK, CFAP46, CFAP99, CFHR4, CGGBP1, CHAC1, CHD7, CHN1, CHN2, CHRFAM7A, CHRM2, CHRM4, CHRNA3, CHRNA4, CHST1, CHST13, CHST2, CHST8, CHST9, CHSY3, CIB2, CIMIP2C, CISH, CLEC2L, CLIC5, CLIP2, CLMP, CMTM8, CNIH2, CNIH3, CNR1, CNRIP1, CNTFR, CNTN4, CNTN6, CNTNAP2, COL12A1, COL15A1, COL19A1, COL1A1, COL27A1, COL2A1, COL5A1, COLEC12, COMMD3-BMI1, COMP, CORO2B, COX6B2, CPAMD8, CPLX1, CPNE4, CPNE5, CR2, CREB5, CREG2, CRH, CRHBP, CRHR1, CRIM1, CRLF2, CRYGN, CSMD2, CTHRC1, CTNNA2, CTNND2, CTTNBP2, CUX1, CXXC5, CYP26A1, CYP26B1, CYP2E1, CYRIB, CYS1, CYTH3, CYYR1, DAB1, DACT1, DAPK1, DBX2, DCAKD, DCBLD2, DCLK1, DCLK3, DEFA5, DEGS2, DENND2A, DENND3, DGAT1, DGKG, DGKI, DIP2C, DIRAS3, DISP3, DKK3, DLGAP1, DLGAP4, DLK2, DLL4, DLX3, DLX5, DMD, DMRTA1, DMRTA2, DNAAF11, DNAJC4, DNAJC6, DNER, DNM1, DNM3, DOC2B, DOCK10, DOK5, DOK6, DPF1, DPF3, DPP6, DPYD, DPYSL2, DPYSL3, DPYSL4, DPYSL5, DRC5, DRD3, DTNA, DTX1, DUSP15, DUSP6, DYNC1I1, EBF1, EBF3, EBF4, EFHB, EFNA2, EFNB3, EFR3B, EGFL7, EGFLAM, EGR2, EGR3, EGR4, EHBP1L1, ELAVL2, ELFN2, ELMO1, ELMOD1, ELOVL4, EMC2, EMILIN2, EMILIN3, EML5, EML6, EMX1, EN1, EN2, ENTPD8, ENTREP1, ENTREP2, EPAS1, EPB41L2, EPB41L3, EPHA10, EPHA4, EPHB1, EPS8, ERC2, ERG, ERICH1, ESRRB, ESX1, ETV4, ETV5, EXOC3L4, EXTL3, EYA1, EYA2, EYA4, FADS6, FAM120B, FAM131B, FAM163A, FAM163B, FAM167A, FAM181B, FAM20C, FAM234B, FAM78B, FAM89A, FAT3, FBN1, FBN2, FBXL16, FBXL2, FEV, FGF14, FGF2, FGF20, FGF8, FGF9, FGFR2, FGFR3, FHL1, FHOD3, FIBCD1, FLRT2, FLT3, FLT4, FMN2, FMNL2, FOSL1, FOXA3, FOXD1, FOXD2, FOXF1, FOXI3, FOXP2, FOXQ1, FRG2, FRMD3, FRMD4B, FRMPD1, FRY, FSCN1, FST, FSTL3, FSTL4, FXYD5, FXYD6-FXYD2, FYN, FZD10, FZD3, GAB3, GABBR2, GABRA5, GABRA6, GABRB1, GABRB3, GABRD, GAD1, GADL1, GALNT12, GALNT16, GALNT17, GALNT6, GAP43, GAREM1, GAS1, GATA3, GBX1, GBX2, GCNT4, GDF6, GDF7, GDPD5, GFPT2, GFRA1, GFRA2, GGTA1, GJA3, GJB2, GJB6, GJC1, GLB1L3, GLCE, GLI1, GLI2, GLIS1, GLIS2, GNAO1, GNAQ, GNG13, GOLGA8B, GPAT3, GPC1, GPHN, GPR101, GPR12, GPR153, GPR162, GREM1, GRID1, GRID2, GRID2IP, GRIK1, GRIN2C, GRIN3A, GRIP1, GRIP2, GRM2, GRM4, GRM7, GRM8, GSG1L, GSN, GSX1, GUCY1A2, HAP1, HAPLN1, HBQ1, HCN2, HCN4, HDAC9, HECW1, HECW2, HEG1, HES2, HEY2, HHEX, HLA-E, HMG20A, HMGA2, HMX1, HMX2, HNF1B, HOXB6, HOXB8, HOXC8, HOXD12, HOXD8, HPSE, HRH2, HRK, HS3ST3A1, HS3ST3B1, HS3ST5, HS6ST3, HTR1D, HTR2A, HTR4, HTR6, HTR7, HUNK, ICAM5, IGDCC3, IGF1R, IGF2BP2, IGFBP6, IGFBPL1, IGSF10, IGSF11, IGSF21, IGSF3, IGSF9B, IL10RA, IL17RD, IL7, ILDR2, INHBB, INSM1, INSM2, INSYN2A, IQCJ-SCHIP1, IQSEC1, IRF8, IRX1, ISL1, ISLR2, ISM1, ITGA7, ITGA8, ITGA9, ITGAM, ITGB3, ITPKA, ITPRIPL1, JAK1, JAM2, JAM3, KALRN, KANK1, KANK4, KCNA2, KCNA4, KCNB1, KCNC1, KCNC2, KCND3, KCNF1, KCNH3, KCNH8, KCNIP1, KCNIP4, KCNJ2, KCNJ4, KCNJ5, KCNK10, KCNK13, KCNK18, KCNK9, KCNMB4, KCNN1, KCNQ2, KCNS2, KCNT2, KCTD12, KCTD8, KDR, KHDRBS3, KIAA0319, KIAA0513, KIAA1217, KIAA1549L, KIAA1614, KIF13B, KIF19, KIF1A, KIF21A, KIF26A, KIF26B, KIRREL1, KITLG, KLF14, KRT86, KSR1, L1CAM, LAMA1, LAMP3, LARGE1, LARP7, LBH, LDLRAD4, LEF1, LGI3, LHFPL3, LHFPL4, LHFPL6, LHX4, LILRA2, LINGO1, LKAAEAR1, LMO1, LMO2, LMO3, LMX1A, LMX1B, LONRF2, LPAR1, LPL, LRCH1, LRCOL1, LRFN5, LRP1, LRP12, LRP2, LRP4, LRP6, LRRC38, LRRC3B, LRRC7, LRRC75A, LYPD1, LYPD6, LYPD6B, LZTS1, MACF1, MAD2L2, MAF, MAFA, MAMLD1, MAN1A1, MAP3K9, MAP7D3, MAPRE2, MARK1, MASP1, MAST1, MAT2B, MATN3, MB21D2, MBIP, MCAM, MCC, MCCC1, MCIDAS, MCOLN3, MCTP1, MDFIC, MDGA1, MECOM, MEGF11, MEGF6, MEIS2, MEIS3, MET, METRNL, MGAT5B, MICB, MID1, MINAR1, MLLT3, MMEL1, MMP17, MMS19, MN1, MOB3B, MORF4L1, MOXD1, MPPED2, MRAP2, MRC2, MRM1, MSRB3, MTSS1, MTUS2, MXRA5, MYB, MYBPC2, MYL3, MYO16, MYO5B, MYOCD, MYT1, NALF1, NATD1, NAV2, NAV3, NCR2, NDNF, NDRG4, NDST3, NEFL, NEGR1, NELL2, NEURL1, NEUROG1, NFATC1, NFATC2, NFIL3, NGEF, NGFR, NHS, NIM1K, NIPAL4, NKAIN1, NKAIN2, NKD1, NKD2, NKX1-2, NKX2-2, NKX2-8, NKX3-2, NLRP6, NMD3, NMI, NOG, NOL4L, NOS1, NOS2, NOTUM, NPAS1, NPAS3, NPPC, NPR1, NPTX2, NPY1R, NR2F2, NR3C1, NR6A1, NRCAM, NRG1, NRG2, NRG3, NRP2, NRXN1, NRXN2, NSG1, NTF3, NTN1, NTN4, NTNG2, NTRK2, NTRK3, NUAK1, NXN, NXPH2, NXPH3, NXPH4, OAT, OBSL1, OLFM1, OLFM2, OLFML2A, OLFML2B, OLIG2, OLIG3, ONECUT1, OPCML, OR10G7, OR4C13, OR52N2, OR6C3, OSBP2, OSBPL10, OSBPL1A, OSBPL6, OSBPL7, OSR1, OTP, OXA1L, OXR1, P2RX2, P2RY1, P3H3, PAK5, PALM2AKAP2, PAM, PAPOLB, PAQR5, PAX2, PAX5, PAX7, PCBP3, PCDH15, PCDH18, PCDH19, PCDH7, PCDH9, PCDHA10, PCDHA4, PCDHAC1, PCDHAC2, PCDHB1, PCDHB2, PCDHGA2, PCGF5, PCOLCE2, PCP4L1, PCSK2, PCSK5, PDCD1, PDE10A, PDE1B, PDE2A, PDE3A, PDE4B, PDE5A, PDGFRA, PDLIM2, PEG10, PEPD, PEX5L, PFKFB3, PFKP, PGBD5, PHACTR1, PHACTR2, PHACTR3, PHF21B, PHF24, PHOSPHO1, PHYHIPL, PI4K2A, PIANP, PID1, PIGZ, PIP4K2A, PIP5K1B, PITX2, PKIA, PLAG1, PLAU, PLCG2, PLCH2, PLCL1, PLCXD3, PLD5, PLEKHG4B, PLEKHG5, PLOD2, PLPPR1, PLPPR4, PLSCR4, PLXNA2, PLXNA4, PLXNC1, PLXND1, PMP22, PNMA2, POLD4, POU2F2, POU3F1, POU3F2, POU4F1, POU6F2, PPARG, PPM1E, PPM1N, PPP1R14C, PPP1R1A, PPP2R2C, PRDM1, PRDM13, PRDM5, PRDM6, PRDM8, PRKCA, PRKCB, PRKCG, PRKG1, PRKG2, PRMT8, PROK2, PROM1, PRPSAP1, PRR16, PRRX1, PRRX2, PRSS16, PRSS56, PSD, PSD2, PTCHD1, PTH2R, PTPN21, PTPN5, PTPRE, PTPRG, PTPRK, PTPRN2, PTPRZ1, PURG, PVALEF, PXDC1, PXYLP1, RAB3C, RAB3IL1, RAD21L1, RADIL, RAP1GAP2, RAPGEF4, RASGEF1A, RASGEF1B, RASGRF1, RASGRP1, RASGRP2, RASSF2, RAX, RBM20, RBMS1, RBMS3, RCN1, REEP1, RELN, RET, RFX4, RFX6, RGMA, RGS17, RGS18, RGS20, RGS7, RHBDL3, RIC3, RIMS1, RIMS2, RIMS4, RIPOR2, RND3, RNF182, RNF220, ROBO2, ROPN1, ROR2, RORA, RPRM, RPRML, RPS6KA2, RRAGC, RSPH4A, RSPO3, RTN1, RTN4RL1, RTN4RL2, RUNDC3B, RUNX1, RUNX1T1, RUNX2, SALL1, SAMD14, SAMD4A, SAMD5, SATB1, SCIN, SCN1B, SCN3B, SCN5A, SCN8A, SCNN1B, SCNN1G, SCRT1, SCUBE1, SCUBE3, SDK1, SDK2, SELENOV, SEMA3B, SEMA3D, SEMA3E, SEMA5B, SEMA6B, SEMA6D, SEMA7A, SERTAD4, SFMBT2, SFRP1, SGCZ, SH3GL2, SH3GL3, SHANK1, SHH, SHISA3, SHISA6, SHISA8, SHISA9, SHISAL1, SHISAL2B, SIRAL1, SKIDA1, SLC13A5, SLC17A7, SLC18A2, SLC1A2, SLC24A3, SLC24A4, SLC27A6, SLC2A13, SLC30A3, SLC32A1, SLC35D3, SLC35F1, SLC35F3, SLC44A5, SLC47A1, SLC4A8, SLC6A1, SLC6A15, SLC6A17, SLC6A3, SLC8A3, SLCO3A1, SLIT1, SLIT2, SLIT3, SLITRK5, SMOX, SMYD2, SNAP25, SNCAIP, SNTB1, SNTG1, SOBP, SOCS1, SOCS3, SORCS1, SORCS2, SOWAHA, SOX1, SOX17, SOX18, SOX2, SOX5, SOX6, SOX8, SP8, SP9, SPATS1, SPEG, SPNS2, SPOCK1, SPRY4, SPSB4, SPTB, SPTSSB, SPX, SRGAP2B, SRRM3, SSBP2, SSTR2, ST6GALNAC2, ST6GALNAC5, ST8SIA2, ST8SIA4, ST8SIA6, STARD9, STK32B, STOX1, STOX2, STRIP2, STX11, SULF2, SULT4A1, SUSD4, SUSD5, SV2B, SV2C, SVEP1, SYBU, SYDE1, SYDE2, SYN2, SYN3, SYNE1, SYNPO, SYPL2, SYT10, SYT13, SYT3, SYT5, SYT6, SYT9, TAB2, TAFA5, TAL2, TASOR, TBX18, TBX20, TBX5, TBXT, TCERG1L, TCF7, TCF7L1, TCHH, TEKT1, TENM3, TENM4, TENT5A, TEX15, THPO, THSD7A, THSD7B, TIAM2, TIMP3, TIPE3, TLCD4-RWDD3, TLE4, TLL1, TLL2, TLR2, TM6SF1, TMCC3, TMEFF1, TMEM108, TMEM114, TMEM121, TMEM132B, TMEM132C, TMEM132E, TMEM151A, TMEM158, TMEM163, TMEM174, TMEM178A, TMEM178B, TMEM179, TMEM200A, TMEM200C, TMEM201, TMEM229A, TMEM255B, TMEM266, TMEM38B, TMEM59L, TMEM64, TNC, TNFRSF11A, TNFRSF11B, TNFRSF18, TNS1, TNS3, TP53TG5, TPBG, TPBGL, TPP1, TPTE, TRABD2A, TRABD2B, TRHR, TRIM67, TRIM71, TRIM9, TRPA1, TRPC1, TRPC3, TRPC6, TRPM3, TSLP, TSPAN12, TSPAN18, TSPAN5, TSPAN8, TSPAN9, TTC9B, TTLL11, TTPA, TUB, TUBA1A, TUBB3, TWIST1, UBE2QL1, UNC13A, UNC5A, UNC5C, UNC5D, UPP1, USH1G, VAT1L, VEGFC, VGF, VGLL3, VIPR2, VPS37D, VSNL1, VSTM2A, VSTM2B, VSTM2L, VSX2, VWA5B2, VWDE, WDR17, WIPF1, WIPF3, WLS, WNT11, WNT2B, WNT5B, WNT7A, WNT9B, WRAP73, WSCD1, WSCD2, WTIP, XIRP2, XKR6, XPNPEP1, XYLT1, ZBTB18, ZBTB46, ZBTB7A, ZBTB7C, ZC3H12C, ZCCHC18, ZDHHC22, ZFTA, ZIC1, ZMAT4, ZNF423, ZNF469, ZNF521, ZNF536, ZNF704, ZNF716, ZNF718, ZNF99, ZSWIM5, ZSWIM6

Column: 41467_2021_26901_MOESM19_ESM.xlsx-S16-Unnamed_13
Caption: established methylation gene set, which compared clinical samples of NEPC vs. AdPC45 (Supplementary Data **16**)  Supplementary Data 16
Genes (1150): AAGAB, ABHD15, ABHD16B, ABTB1, ACAN, ACOX3, ACP5, ACSL1, ACTC1, ACTR3B, ACTRT2, ADAD1, ADAM8, ADAMTS15, ADAMTS17, ADAMTS2, ADAMTSL3, ADAMTSL4, ADARB2, ADGRA1, ADGRE1, ADRA2B, AEBP1, AFAP1L1, AGAP3, AGK, AGPAT3, AGRN, AGTR1, AGTR2, AHR, AIRE, AJAP1, AJM1, AKAP7, AKR1B1, AKT1, ALDH1A2, ALDH1A3, ALDH4A1, ALG10, ALG10B, ALKAL1, ALKAL2, ALX1, ALX4, AMN, AMOT, AMZ1, ANK2, ANKMY1, ANKMY2, ANKRD30A, ANKRD53, ANKRD62, ANKRD63, ANKRD7, ANO3, ANXA2, AP3B2, AP5Z1, APP, ARAP1, ARHGAP18, ARHGAP22, ARHGEF1, ARHGEF12, ARHGEF16, ARHGEF28, ARL14EP, ARMCX1, ARMCX6, ARSF, ARSL, ARX, ASB7, ASCL1, ASIC2, ASPA, ASPDH, ASS1, ATG9B, ATP10A, ATP2B3, ATP2C2, ATP5MJ, ATP6V1H, ATP9A, ATXN7L1, AXIN2, AXL, B3GAT1, BAG5, BARHL2, BCAR3, BCAS1, BCL10, BCL11B, BCR, BHLHE23, BLTP1, BMP4, BMPER, BNC1, BOK, BPNT2, BRD7, C11orf21, C11orf96, C12orf42, C14orf132, C14orf180, C16orf78, C19orf81, C1QTNF12, CACNA1A, CACNA1C, CACNA2D4, CACNG4, CACTIN, CADM1, CALCR, CALN1, CAMK2B, CANT1, CAPN12, CAPS, CASR, CASZ1, CAV1, CAV2, CBLN1, CBLN4, CBX4, CBX8, CCDC33, CCDC8, CCDC88C, CCL23, CCN2, CCNB3, CCND1, CCND2, CCNG1, CCNP, CD14, CD1D, CD300LF, CD33, CD38, CD40, CD70, CDC34, CDCA4, CDH22, CDH4, CDYL, CEACAM1, CEACAM4, CEACAM8, CELF2, CEP112, CEP131, CEP164, CEP170B, CFAP161, CFAP410, CFAP46, CFD, CHD5, CHGA, CHODL, CHRDL1, CHRFAM7A, CHRM5, CHRNA4, CHRNA7, CHST13, CIB1, CILP2, CITED4, CLDN1, CLIC5, CLK3, CLSTN1, CLVS1, CLXN, CNPY1, CNTN4, CNTN6, CNTNAP4, COL11A1, COL11A2, COL14A1, COL16A1, COL18A1, COL23A1, COL24A1, COL26A1, COL4A1, COL4A2, COL4A5, COL4A6, COL5A1, COL6A1, COL6A2, COL8A1, COL9A2, COMMD8, CORO2B, COTL1, COX6C, CPA2, CPEB1, CPLX1, CPNE4, CPNE5, CPT1C, CPXM1, CPZ, CRACR2A, CRHBP, CRIP1, CRIP2, CRMP1, CRTC1, CRX, CRYAA, CRYGN, CSGALNACT2, CST7, CT45A8, CTHRC1, CTSG, CTTN, CTTNBP2, CTU1, CWC22, CXCR2, CYB561, CYLD, CYP26B1, CYP2C18, CYP2J2, CYP2S1, CYP4F8, CYYR1, DAP, DAW1, DAZAP1, DBX1, DCAF12L2, DCBLD2, DCDC1, DCTD, DDA1, DDIT4L, DDX18, DDX31, DDX3Y, DDX6, DEFB112, DEK, DEPDC1, DEPP1, DGKK, DHRS7C, DICER1, DIO2, DIO3, DIP2A, DKK1, DLGAP1, DLK1, DLL3, DLX5, DMBT1, DMPK, DMRTA2, DNAAF1, DNAAF4, DNAH5, DNAH9, DNAJC6, DNER, DNLZ, DOCK2, DOK5, DPP6, DPYSL5, DRC3, DRD3, DRD5, DUOX2, DUSP5, EBF1, ECE1, EDN3, EDNRB, EGFR, EI24, EIF2AK4, EIF3B, EIF5A2, ELF4, ELFN1, ELMO1, ELN, ELOVL6, EMILIN3, EML1, EMX2, EN1, EN2, ENDOV, ENGASE, ENPEP, ENPP6, EPB41L3, EPHA6, EPHB3, EPO, ERG, ESRRB, EVC, EVC2, EVL, EVPL, EVX2, EXT2, EYA4, F3, FAAP20, FAM131B, FAM133A, FAM149A, FAM153A, FAM161B, FAM174B, FAM181A, FAM20C, FAM241A, FAM53A, FAM78B, FANCC, FAR2, FAT1, FAT3, FBXO32, FBXO44, FCGR2A, FCN1, FEM1A, FES, FEZF2, FGF12, FGF13, FGF16, FGF19, FGF23, FGF3, FGF4, FGF6, FGFR3, FGFRL1, FILIP1L, FLNC, FLT1, FLT3, FMR1NB, FOXB1, FOXB2, FOXK1, FOXP2, FRMD3, FRMD4A, FSCN2, FSHB, FTCD, FZD10, GABRA2, GABRA5, GABRB1, GABRD, GABRG1, GABRG2, GAD1, GAD2, GADD45B, GAL, GALC, GALNT17, GALNTL6, GAP43, GARIN5B, GAS7, GASK1B, GATA2, GATA3, GATM, GBA3, GDF6, GFI1, GFOD1, GGTLC1, GHRHR, GJA1, GJD2, GLB1L2, GLI3, GLOD4, GLP2R, GLYAT, GOLGA6L7, GP6, GPAM, GPC1, GPM6A, GPR132, GPR135, GPR141, GPR153, GPR78, GPSM3, GRAMD1B, GRAMD2A, GRHL3, GRIA2, GRIK3, GRIK4, GRIN2B, GRIP2, GRM5, GRM6, GRPEL1, GRSF1, GSDME, GSS, GSTZ1, GYG2, GZMB, GZMH, H2BC9, H4C8, HAND2, HAPLN3, HCN4, HECW1, HECW2, HES2, HES5, HGFAC, HIF3A, HIP1, HLA-DPA1, HMGA2, HMGN5, HMX1, HNRNPH1, HOXA3, HOXA7, HOXC12, HOXD10, HOXD11, HPF1, HS3ST1, HSPB1, HSPB6, HTR2A, HTR3B, IER5, IGDCC4, IGF1R, IGFBPL1, IGSF10, IGSF21, IGSF9B, IKZF1, IL17RA, INHA, INPP5A, INSM1, INSYN2A, IRAK1, IRF2, IRS2, IRX1, IRX3, IRX5, ISL2, ISYNA1, ITGB2, ITIH5, ITIH6, ITPA, JAG2, JARID2, KANK3, KCNA6, KCNB1, KCNC3, KCNH2, KCNH5, KCNIP1, KCNIP4, KCNJ1, KCNJ12, KCNK9, KCNN3, KCNQ1, KCNQ2, KCNQ3, KCNT1, KCTD1, KCTD15, KHDRBS3, KIAA1614, KIAA1755, KIF19, KIZ, KLF13, KLF2, KLF4, KLF8, KLHDC7A, KLHL26, KLHL4, KLK1, KLK10, KLK5, KLK6, KLRF1, KNDC1, KRT72, KRTAP19-6, KRTAP19-8, LAIR2, LAMA2, LAMC3, LAMP3, LBR, LCORL, LFNG, LGALS3BP, LHFPL1, LHX5, LHX8, LIMCH1, LIMD2, LINGO2, LMO1, LMOD3, LPCAT1, LPP, LRAT, LRFN2, LRMDA, LRP12, LRP8, LRRC4B, LRRC4C, LRRC7, LRRC74A, LRRC9, LRRN1, LTB4R, LUZP2, LY6K, LYZL6, MAF, MAFB, MAFK, MAGEB5, MAGEC2, MAGEE1, MAGEL2, MAMLD1, MAMSTR, MAP1LC3C, MAP3K7CL, MAPK7, MAPK8IP2, MDFIC, MDGA2, MED9, MEIS2, MEIS3, MEPCE, METRNL, MFAP4, MFF, MGAT5B, MGLL, MGMT, MGST2, MICALL2, MINDY4, MMEL1, MN1, MOS, MPHOSPH6, MPZ, MRC2, MROH9, MRPL13, MRPS33, MS4A6E, MSANTD1, MSN, MSRB3, MSX1, MSX2, MTA1, MTCL2, MTRR, MTSS2, MTUS2, MUC17, MUC20, MUC5AC, MXRA7, MYADM, MYH7, MYMK, MYO16, MYO3A, MYRFL, N4BP1, NAP1L3, NAT9, NCAM2, NDN, NDNF, NDST3, NEDD9, NEUROG2, NFKBIL1, NHERF4, NKAIN3, NKPD1, NKX1-1, NKX2-1, NKX2-2, NKX3-2, NLRP1, NLRP11, NLRP2, NLRP6, NMRK2, NOP14, NOTCH1, NOX4, NOXA1, NPEPL1, NPHP4, NPPB, NPY, NPY2R, NR2F2, NRG3, NRK, NRN1, NRP2, NSMCE3, NTF3, NTM, NTNG2, NTRK2, NTRK3, NUPR2, NWD2, NXPE4, NXT1, OBP2A, OCA2, OLIG2, ONECUT1, ONECUT3, OPCML, OPHN1, OR10W1, OR11H12, OR14J1, OR4D9, OR4E1, OR4K2, OR52K1, OR5B21, OR7C1, OSBPL3, OTOG, OTOP2, OTOP3, OTOS, OTUD6A, OXA1L, OXR1, P2RY1, P2RY6, PABPC4L, PAK3, PAPLN, PAPOLA, PARM1, PARP11, PAX5, PAX7, PBX4, PCDH10, PCDH11X, PCDH17, PCDH19, PCDH8, PCK2, PCSK5, PCSK6, PDE1C, PDE6B, PDE9A, PDGFA, PDIA2, PDXK, PEMT, PEPD, PEX10, PEX14, PEX5L, PFDN4, PFKP, PGBD2, PHACTR3, PHACTR4, PHOX2A, PHYKPL, PID1, PIEZO2, PIK3C2G, PIK3R6, PIRT, PITX2, PKN2, PKNOX2, PLAAT1, PLCH2, PLD4, PLD5, PLEKHB1, PLEKHD1, PLK5, PLPP7, PLPPR5, PLS3, PLSCR3, PLXNA1, PLXNA4, PLXND1, PMEPA1, PMFBP1, PNLIPRP2, PODN, POLR2A, POLR3A, POTEA, POTEM, POU2F2, POU3F4, POU4F1, POU4F3, PPIF, PPP1R37, PPP2R2C, PPP2R3A, PPP2R5C, PRDM15, PRDM16, PRELID3A, PREX1, PRKAR1A, PRKCH, PRKCQ, PRKD1, PRMT6, PROCA1, PRODH2, PRR36, PRRG3, PRSS1, PRSS12, PRSS16, PRTG, PRXL2B, PSAT1, PSG7, PSG8, PTCHD1, PTER, PTF1A, PTGER4, PTHLH, PTN, PTP4A3, PTPRS, PXDNL, PXYLP1, PYGO1, QRFP, RAB19, RAB34, RAB3B, RADX, RALGDS, RALYL, RAMP3, RAP2B, RAPGEF2, RASD1, RASGEF1A, RASGRF1, RASSF6, RBFOX3, RBMY1B, RCCD1, RCVRN, RELT, REPS1, RERE, RFX6, RGMA, RGS11, RGS12, RGS7, RHCG, RIMS2, RIN3, RIPK4, RNASE9, RNF133, RNF175, RNF186, RNF220, RORA, RP1, RPH3AL, RPL38, RPS15, RPS29, RPUSD4, RREB1, RSPH6A, RSPO2, RTL4, RTN2, RUFY1, RXFP1, RXRA, RYR2, RYR3, S100A13, SALL1, SAMD11, SAMD3, SASH1, SAXO1, SAXO6, SCAF4, SCHIP1, SCN1B, SCNN1D, SDR16C5, SEC14L1, SECTM1, SELENON, SEPTIN9, SERPINA11, SERPINA7, SERTM1, SETD3, SFRP2, SFSWAP, SH3BP2, SH3GL3, SH3TC1, SHISA6, SHISA7, SHTN1, SIAH1, SIAH3, SIGLEC6, SIGLEC9, SIK1, SIPA1L3, SKIC8, SKOR1, SKOR2, SLC12A1, SLC12A5, SLC15A4, SLC16A5, SLC19A1, SLC1A2, SLC23A2, SLC24A4, SLC26A7, SLC35A3, SLC35F4, SLC45A4, SLC46A2, SLC46A3, SLC4A11, SLC4A3, SLC66A1, SLC6A1, SLC6A11, SLC6A15, SLC6A5, SLC75A1, SLC7A3, SLC9A3, SLCO2A1, SLCO3A1, SLCO4A1, SLFN12L, SLFN13, SLIT2, SLIT3, SLITRK3, SMAD3, SMG6, SMIM17, SMIM20, SMIM43, SMLR1, SMYD3, SNAI2, SNRPN, SNTA1, SNTB1, SNX22, SOCS3, SORCS1, SORCS2, SORCS3, SOWAHD, SOX14, SOX17, SOX18, SOX2, SOX5, SP5, SPATA18, SPATA22, SPATA3, SPATA31C2, SPATA31D1, SPATC1L, SPDEF, SPDYA, SPEGNB, SPHK1, SPHKAP, SPIN3, SPON1, SPPL2A, SPRY1, SREBF1, SRSF5, SSBP4, SSTR4, ST3GAL4, ST3GAL6, ST6GALNAC1, ST8SIA2, STARD9, STC2, STK3, STK32C, STMN2, STOML3, STOX2, STXBP6, SUGCT, SULF2, SUMO3, SYCN, SYN1, SYNDIG1, SYNE1, SYNM, SYT10, SYT3, TACC2, TAFA5, TAMALIN, TBATA, TBC1D14, TBC1D16, TBC1D32, TBX20, TBX3, TCERG1L, TCF12, TENM2, TENM3, TERF2IP, TFAP2A, TFAP2C, TFAP2D, TFF3, TFG, TGIF2LX, THAP12, THAP4, THBS1, THY1, TIPE3, TLE1, TLE3, TLR2, TLR3, TLR4, TLR5, TMC6, TMEM132B, TMEM132E, TMEM161A, TMEM171, TMEM176B, TMEM200A, TMEM225, TMEM250, TMEM260, TMEM52, TMEM70, TMPRSS11E, TMPRSS2, TMSB4Y, TMUB1, TNFRSF18, TNFRSF21, TNS3, TNXB, TOP3B, TOR4A, TP53I11, TP73, TPH1, TPM1, TPM4, TPRX1, TRAM1L1, TRIL, TRIM29, TRIM43B, TRIM5, TRIM6, TRIM67, TRIML1, TRIML2, TRMT44, TRPC5OS, TRPM2, TRPM4, TRPM5, TSKU, TSPAN14, TSPEAR, TSPY10, TTYH1, TTYH3, UBE2V2, UBOX5, UCN3, UNC13A, UNC13C, UNCX, UPP1, URI1, USH1C, USP25, USP29, USP3, UTF1, VAC14, VAMP3, VAV1, VAV2, VCAM1, VCX, VENTX, VGLL2, VIPR2, VMAC, VNN2, VPREB1, VSIG10L, VSTM1, VSTM2A, VSTM2B, VSX2, VWA5B1, VWC2, WDR5, WDR72, WFS1, WHR1, WHRN, WNK2, WNT10A, WNT11, WNT2, WSCD2, XKR7, XPNPEP1, YKT6, ZBTB7A, ZC3H12A, ZC3H12B, ZCCHC24, ZDHHC22, ZFP42, ZFPM2, ZIC1, ZIC3, ZIC4, ZIK1, ZMIZ2, ZNF177, ZNF280B, ZNF326, ZNF365, ZNF420, ZNF423, ZNF496, ZNF540, ZNF559, ZNF560, ZNF562, ZNF671, ZNF710, ZNF716, ZNF730, ZNF775, ZNF831, ZNF846, ZNF862, ZNF99, ZNRF4, ZSCAN20, ZSCAN5A, ZXDA
